Paper: PMC4865362
Source: Rummagene, which extracts columns of genes from supplementary tables. Genes are given as human symbols even where the study used another organism, and not in the table's order.

Column: pone.0154949.s009.docx-0-Symbol
Caption: information and references on the properties of the marker genes assayed is given in **S4 Table**  Summary information and references on the properties of the marker genes assayed in this paper.The symbol, full name and description of the genes assayed in this paper were listed.(DOCX)  Click here for additional data file
Genes (23): HDAC3 SETDB1 KDM4A IKZF1 PRMT5 SREBF1 HDAC2 ADIPOQ KLF4 AICDA KAT2B MBD4 IHH PAXIP1 DNMT1 DNMT3A CARM1 PCNA KMT2C EP300 GATA2 MYC TDG
